Paper: PMC12786392
Source: Rummagene, which extracts columns of genes from supplementary tables. Genes are given as human symbols even where the study used another organism, and not in the table's order.

Column: tvst-15-1-5_s001.docx-3-Unnamed_0; tvst-15-1-5_s003.xlsx-Supplementary_Table_3-Unnamed_0
Genes (134): AARS1, ABR, ADAMTSL5, AGFG1, AKT2, APBA2, APTX, AQR, ARHGEF1, ATP4A, AUTS2, B3GAT1, BRSK2, C7, CA8, CBS, CCDC60, CLCN7, COL19A1, COL25A1, CSMD3, CYP4F2, DENND1C, DIP2C, DNAH5, DTX2, DYNC1LI1, DYSF, EFCAB13, EHMT1, EPC2, EPHA4, EYA1, FIRRM, FMN2, FOXP1, FRMD4A, GALNT10, GALNT2, GAS1, GCC2, GLB1L2, GNG7, GREM2, HDHD5, HHAT, HPX, INSC, IQCE, KCNIP1, KDM2A, KDM2B, KIF6, KIFBP, KIR3DL1, KMT2C, LILRB4, LPA, LRMDA, MCF2L, MEGF11, MEIS3, MGAT5, MLLT10, MSC, MTHFD1L, MUC16, MUC20, MYO5B, NBPF19, NBPF20, NCS1, NDST4, NOTCH2NLR, NPAS3, NR2F2, NRCAM, OR5M3, PCBP3, PCDH9, PCSK5, PITRM1, PKD1L2, POLR2B, PPARGC1A, PRIM2, PRKAG2, PRKAR1B, PSPC1, PTEN, PTPRK, PTPRN2, RAB24, RAD54B, RASA3, RBM25, REL, REPS2, RETSAT, RIMS2, RNF152, RPTOR, RUNX1T1, RYR3, SDK1, SH2D4B, SH3GL2, SMOC2, SMURF2, SNTG2, SPTBN1, STXBP2, SUGCT, SVOPL, SYNE2, TBCD, TENM3, THSD4, TTC34, TTLL1, TUSC3, TWIST1, UGT8, VEGFC, VPS52, VPS8, WASHC1, WDR37, WIPF1, ZDHHC11, ZNF347, ZNF432, ZNF580, ZNF784

Column: tvst-15-1-5_s001.docx-4-Gene
Genes (6): ADAMTSL5, DYSF, FOXP1, KIFBP, RETSAT, WASHC1

Column: tvst-15-1-5_s001.docx-5-Gene
Genes (22): ATRX, BAP1, CDKN2A, DAXX, HRAS, KDM5C, MEN1, MTOR, MYCN, MYO5B, NF1, PBRM1, PKD1, PKD2, PTEN, RET, SETD2, SNCAIP, TOP1, TP53, TSC2, VCL

Column: tvst-15-1-5_s001.docx-5-Ensembl_ID
Genes (23): ATRX, BAP1, CDKN2A, DAXX, EPAS1, HRAS, KDM5C, MEN1, MTOR, MYCN, MYO5B, NF1, PBRM1, PKD1, PKD2, PTEN, RET, SETD2, SNCAIP, TOP1, TP53, TSC2, VCL

Column: tvst-15-1-5_s001.docx-6-Gene
Genes (14): CCSER1, CDH12, CDK19, EIPR1, FUT8, LIPI, MCC, MDGA2, PTPRN2, SDK1, SLC9A9, SYNE2, TOGARAM2, WDHD1

Column: tvst-15-1-5_s001.docx-7-Gene
Genes (6): DLC1, FOXJ3, GPC5, GRP, ZNF233, ZNF827

Column: tvst-15-1-5_s001.docx-10-Unnamed_0
Genes (7): ABCC5, HEG1, LAMB2, PCBP4, TADA3, UQCRC1, WDR6

Column: tvst-15-1-5_s003.xlsx-Supplementary_Table_1-Gene_name
Genes (59): ANKS3, ASB18, ATP13A4, ATP8A1, BAG6, BBS9, C2CD3, CCDC171, CFAP46, CHIT1, CIB4, COL14A1, COMT, COX10, CSMD2, CYP4V2, DHX37, DLGAP2, DNAH14, DPF3, FAM135B, FAM194C, FAT2, GNL3, HDHD3, HRC, IL15RA, IMPG2, JCAD, LAMC3, LCP2, METTL1, MFSD6, MRPL52, NCF2, NOM1, PARP9, POLR1B, PROK1, RBFOX1, RBFOX3, RCBTB1, RNASET2, RTL1, SHD, SLFN12, SPON1, STARD13, STXBP5, TAOK2, TAS2R38, TBC1D8, TCP11L1, THSD7B, TNFRSF11A, TRIM58, TUBD1, WRN, ZFYVE27

Column: tvst-15-1-5_s003.xlsx-Supplementary_Table_2-Unnamed_6
Genes (124): AARS1, ABR, ADAMTSL5, AGFG1, AKT2, APBA2, APTX, AQR, ARHGEF1, ATP4A, AUTS2, B3GAT1, BRSK2, C7, CCDC60, CLCN7, COL19A1, COL25A1, CSMD3, CYP4F2, DENND1C, DIP2C, DNAH5, DTX2, DYNC1LI1, DYSF, EFCAB13, EHMT1, EPC2, EPHA4, FIRRM, FMN2, FOXP1, FRMD4A, GALNT10, GALNT2, GAS1, GCC2, GLB1L2, GNG7, GREM2, HDHD5, HHAT, HPX, INSC, IQCE, KCNIP1, KDM2A, KDM2B, KIF6, KIFBP, KIR3DL1, KMT2C, LILRB4, LPA, LRMDA, MCF2L, MEGF11, MEIS3, MGAT5, MLLT10, MTHFD1L, MUC16, MUC20, MYO5B, NCS1, NOTCH2NLR, NPAS3, NR2F2, NRCAM, OR5M3, PCBP3, PCDH9, PCSK5, PITRM1, PKD1L2, POLR2B, PPARGC1A, PRIM2, PRKAR1B, PSPC1, PTEN, PTPRK, PTPRN2, RAB24, RAD54B, RASA3, RBM25, REL, REPS2, RETSAT, RIMS2, RNF152, RPTOR, RUNX1T1, RYR3, SDK1, SH2D4B, SH3GL2, SMOC2, SMURF2, SNTG2, SPTBN1, STXBP2, SUGCT, SVOPL, SYNE2, TBCD, TENM3, THSD4, TTC34, TTLL1, TUSC3, TWIST1, UGT8, VEGFC, VPS52, VPS8, WASHC1, WDR37, WIPF1, ZDHHC11, ZNF347, ZNF432

Column: tvst-15-1-5_s003.xlsx-Supplementary_Table_2-Unnamed_18
Genes (124): AARS1, ABR, ADAMTSL5, AGFG1, AKT2, ANKRD35, APBA2, APTX, AQR, ARHGEF1, ATP4A, AUTS2, B3GAT1, BCL9, BRSK2, C7, CBS, CLCN7, COL19A1, COL25A1, CSMD3, CYP4F2, DENND1C, DIP2C, DNAH5, DTX2, DYNC1LI1, DYSF, EFCAB13, EHMT1, EPC2, EPHA4, FIRRM, FMN2, FOXP1, FRMD4A, GALNT10, GALNT2, GAS1, GCC2, GLB1L2, GNG7, GREM2, HDHD5, HHAT, HPX, INSC, IQCE, KCNIP1, KDM2A, KDM2B, KIF6, KIFBP, KIR3DL1, KMT2C, LILRB4, LPA, LRMDA, MCF2L, MEGF11, MEIS3, MGAT5, MLLT10, MTHFD1L, MUC16, MUC20, MYO5B, NCS1, NOTCH2, NPAS3, NR2F2, NRCAM, OR5M3, PCBP3, PCDH9, PCSK5, PITRM1, PKD1L2, POLR2B, PPARGC1A, PRIM2, PRKAR1B, PSPC1, PTPRK, PTPRN2, RAB24, RAD54B, RASA3, RBM25, REL, REPS2, RETSAT, RIMS2, RNF152, RPTOR, RUNX1T1, RYR3, SDK1, SH2D4B, SH3GL2, SMOC2, SMURF2, SNTG2, SPTBN1, STXBP2, SUGCT, SVOPL, SYNE2, TBCD, TENM3, THSD4, TTC34, TTLL1, TUSC3, TWIST1, UGT8, VEGFC, VPS52, VPS8, WASHC1, WDR37, ZDHHC11, ZNF347, ZNF432

Column: tvst-15-1-5_s003.xlsx-Supplementary_Table_4-Unnamed_10
Genes (34): CCSER1, CDH12, CDK19, COMMD7, EIPR1, EXOC2, FUT8, GPR135, GRP, ITGA11, LAT2, LEKR1, LIPI, MAPRE2, MCC, MDGA2, ME3, OSBPL1A, PELI2, PRDM16, PTPRN2, RAD51B, RBFOX1, SDK1, SGPP1, SLC9A9, SRRM3, STAG1, SYNE2, TAFA2, TOGARAM2, TOP1MT, WDHD1, ZNF469

Column: tvst-15-1-5_s003.xlsx-Supplementary_Table_6-Name
Genes (287): ABCC1, ABCF1, ACBD3, AFG3L2, AGO3, AKR1A1, ALAD, AMMECR1L, ANAPC7, ANKLE2, ANKRD13A, ARIH1, ATG7, BAZ1B, BAZ2A, BET1L, BICD2, BRD2, BRD3, BUD23, C14orf93, C1orf174, C2orf68, C6orf47, CC2D1B, CCDC186, CCDC71, CDC37L1, CDK5RAP2, CHCHD3, CHID1, CHTOP, CLCC1, CLIP1, CNOT9, CNPY2, CNTRL, CNTROB, COA1, COASY, COP1, COPS5, COX20, CPOX, CPSF2, CRCP, CRIM1, CRKL, CXXC1, CYP2U1, CYP4V2, CYREN, DCAF7, DDI2, DDX39B, DDX52, DELE1, DENND1A, DHX33, DIS3L, DPF2, DUSP11, DVL3, DYRK1A, EEIG1, ELP6, ENDOG, ENOSF1, EOLA2, ERCC1, ERGIC3, ERVK3-1, ETFDH, EYA3, FAM220A, FAM53B, FANCF, FAU, FPGS, GCDH, GNE, GOSR2, GPR108, GRSF1, GTF2H1, GTF2H4, GUCD1, HAUS3, HAX1, HDGFL3, HELQ, HERC4, HERPUD2, HP1BP3, HPS4, HTATSF1, ILKAP, INTS8, IPO9, IRAK4, ITFG2, ITGB5, ITM2C, JMY, KARS1, KPNA6, KPNB1, KRTCAP2, LAMTOR1, LARP1, LDOC1, LIX1L, LMAN2L, LRCH3, LYRM7, MAFG, MAMLD1, MAPK14, MAPKAPK5, MARK3, MAZ, MCCC1, MCCC2, MED6, METTL13, METTL16, MGAT1, MIGA1, MLH1, MORC2, MRAS, MRFAP1, MRFAP1L1, MRPL2, MRPL49, MTPAP, NAA30, NADK, NADSYN1, NASP, NDUFA11, NFATC3, NOA1, NPLOC4, NRDC, NSMCE4A, NUCLEOLIN, NUP155, NUP42, OSTM1, PARL, PCK2, PDCD11, PEX5, PGS1, PHC3, PHF20, PHF21A, PIP5K1A, PMPCA, POC1B, POLDIP2, POLR1C, PRDM11, PRDM4, PRKAG1, PROCA1, PRPF38A, PSIP1, PSMD12, PSMD13, PSMD6, PURA, PYGO2, QPCTL, RAB10, RAB11FIP1, RAD23B, RAF1, RER1, RETREG3, RHOBTB2, RIOK3, RMND5A, RNASEH2C, RNF216, RPL3, RPL7L1, RPS3, RPSA, RREB1, RSAD1, RSRP1, SCAF4, SCRN2, SENP6, SEPHS2, SFXN1, SH3YL1, SIRT2, SLC1A4, SLC22A5, SLC35B3, SLC35E3, SLC39A7, SLC46A1, SMARCD2, SMIM7, SMURF1, SNW1, SNX19, SON, SORT1, SQSTM1, SRPRA, SRRD, SSR1, STAT5B, STON2, STX16, SYNRG, TBC1D16, TCEANC2, TCERG1, TCF19, TFDP2, THAP11, THRAP3, TLE4, TMEM106A, TMEM183A, TMEM186, TMEM203, TMEM205, TMEM41B, TMF1, TMPO, TOMM22, TP53RK, TPGS2, TPM1, TRADD, TRIM39, TRIP10, TRMT112, TRMT61B, TRPT1, TXNDC15, TXNL1, UBA3, UBE2Q2, UBP1, UBXN7, UGGT1, UMAD1, UNC45A, USP35, USP36, USP39, UTP3, UVRAG, VCP, VPS29, WASHC2C, WDR55, WIPF2, WSB2, XPO5, YTHDC1, YY1AP1, ZBTB25, ZBTB43, ZC3H7B, ZCCHC9, ZFP64, ZKSCAN1, ZNF211, ZNF44, ZNF606, ZNF622, ZNF671, ZNF721, ZNF749, ZNF791, ZNF853, ZNF891, ZSCAN29
